Paper: PMC12422825
Gene lists read by software from the paper's tables and supplementary files (Rummagene). Names were converted to human gene symbols, whatever the organism studied; row order is not kept.

Column: aging-17-8-206293-s002.xlsx-Supplementary_Table_1B-Unnamed_8; aging-17-8-206293-s003.xlsx-i_MR_IP-Unnamed_5
Genes (1455): A1BG, AAMDC, ABCA2, ABO, ABRAXAS2, ACADSB, ACAN, ACE, ACE2, ACHE, ACOX1, ACP1, ACP5, ACRV1, ACSL1, ACTA2, ACTN2, ACTN4, ACY1, ACY3, ACYP1, ADA, ADA2, ADAM12, ADAM15, ADAM23, ADAMTS1, ADAMTS13, ADAMTS16, ADAMTS4, ADAMTSL2, ADAMTSL4, ADAMTSL5, ADD1, ADGRD1, ADGRE2, ADGRE5, ADGRF5, ADGRG2, ADH1B, ADH4, ADIPOQ, ADRA2A, AFAP1, AFM, AGER, AGRN, AGRP, AGT, AGXT, AHCY, AHNAK, AHNAK2, AHSG, AIF1L, AK1, AKAP12, AKR1C4, AKR7L, ALCAM, ALDH3A1, ALPI, AMBN, AMDHD2, AMN, AMOT, AMY2A, AMY2B, ANG, ANGPT1, ANGPTL1, ANGPTL2, ANGPTL3, ANGPTL4, ANK2, ANKMY2, ANPEP, ANXA1, ANXA11, ANXA2, ANXA4, AOC1, AOC3, APCS, APLP1, APOA1, APOA2, APOA4, APOB, APOBR, APOC1, APOD, APOE, APOF, APOL1, APOM, APPL2, ARB2A, ARHGAP45, ARHGEF12, ARL13B, ARL2BP, ARNT, ART3, ARTN, ASAH1, ASGR2, ASPN, ASRGL1, ASS1, ATP1B1, ATP1B2, ATP1B3, ATP2B4, ATP5F1D, ATP5IF1, ATP6V1G1, ATP6V1G2, ATRN, AXIN1, AXL, AZU1, B2M, B3GAT3, B3GNT7, B4GALT1, BABAM1, BACH1, BAG4, BAG6, BANK1, BCAT1, BCHE, BCL2L11, BCL2L15, BCR, BDNF, BECN1, BGLAP, BHMT2, BID, BLMH, BLNK, BMAL1, BMP10, BMP6, BMPER, BNIP2, BNIP3L, BOC, BPIFA2, BPIFB1, BPIFB2, BRD3, BRDT, BSG, BTD, BTN2A1, BTN3A2, C1GALT1C1, C1QA, C1QL2, C1QTNF1, C1QTNF5, C1QTNF9, C1R, C1RL, C1S, C1orf116, C1orf56, C2, C3, C5, C6orf58, C7, C8B, C9, CA1, CA13, CA3, CA4, CA5A, CA8, CACNA1H, CACYBP, CALCOCO2, CALY, CANT1, CASP2, CASP3, CASP9, CASQ2, CAT, CBLIF, CBS, CBX2, CCDC80, CCER2, CCL11, CCL13, CCL14, CCL15, CCL16, CCL17, CCL18, CCL20, CCL21, CCL22, CCL23, CCL24, CCL25, CCL26, CCL27, CCL28, CCL3, CCL4, CCL5, CCL7, CCN2, CCN3, CCNE1, CD14, CD160, CD163, CD2, CD200, CD200R1, CD209, CD22, CD226, CD244, CD248, CD276, CD2AP, CD300A, CD36, CD3G, CD4, CD40, CD40LG, CD46, CD48, CD55, CD58, CD59, CD5L, CD6, CD69, CD7, CD70, CD72, CD79B, CD80, CD83, CD84, CD93, CDA, CDH1, CDH17, CDH2, CDH5, CDH6, CDHR5, CDON, CDSN, CEACAM21, CEACAM6, CEACAM8, CEBPA, CEBPB, CELA2A, CELA3A, CELSR2, CEMIP2, CEP112, CEP164, CEP170, CEP43, CES1, CFB, CFD, CFH, CFHR2, CFHR4, CFHR5, CFI, CFP, CGREF1, CHAD, CHEK2, CHGA, CHI3L1, CHIT1, CHL1, CHMP6, CHRDL1, CHRDL2, CILP, CKAP4, CKB, CLC, CLEC12A, CLEC1A, CLEC3B, CLEC4A, CLEC4C, CLEC4D, CLEC4G, CLEC4M, CLEC5A, CLEC7A, CLIP2, CLSTN2, CLTA, CLU, CLUL1, CMC1, CNDP1, CNP, CNPY2, CNST, CNTN1, CNTNAP2, COCH, COL15A1, COL18A1, COL1A1, COL2A1, COL3A1, COL4A1, COL5A1, COL6A3, COL9A1, COLEC12, COMMD1, COMP, COMT, COPB2, COQ7, CORO1A, COX6B1, CPA1, CPA4, CPB1, CPB2, CPOX, CPQ, CPTP, CPXM2, CR1, CR2, CRELD1, CRELD2, CRHBP, CRHR1, CRIM1, CRISP3, CRKL, CRLF1, CRTAC1, CRX, CRYBB1, CRYZL1, CSDE1, CSF1, CSF1R, CSF2, CSF2RB, CSF3, CSF3R, CSH1, CSNK1D, CSPG4, CSRP3, CST1, CST3, CST6, CST7, CSTB, CTBS, CTF1, CTHRC1, CTLA4, CTRC, CTSB, CTSC, CTSD, CTSE, CTSH, CTSL, CTSO, CTSZ, CXADR, CXCL1, CXCL10, CXCL12, CXCL14, CXCL16, CXCL17, CXCL3, CXCL5, CXCL6, CXCL8, CXCL9, CYP24A1, CYTL1, DAAM1, DAG1, DAND5, DAPK2, DAPP1, DBH, DBN1, DBNL, DCN, DCTD, DCTPP1, DDA1, DDC, DDI2, DDT, DDX39A, DDX4, DECR1, DENND2B, DENR, DFFA, DGKA, DGKZ, DHODH, DIABLO, DIPK2B, DKK3, DLK1, DLL4, DMD, DMP1, DNAJA2, DNAJB2, DNAJB6, DNAJB8, DNAJC6, DNER, DNPH1, DOK2, DPP10, DPP4, DPP7, DPT, DTD1, DTYMK, DUOX2, ECHDC3, ECHS1, ECI2, ECM1, EDAR, EDEM2, EDIL3, EDN1, EDNRB, EEF1D, EFEMP1, EGF, EGFR, EGLN1, EHBP1, EHD3, EIF2AK3, EIF2S2, EIF4E, EIF4EBP1, EIF4G1, EIF5, EIF5A, ELN, ELOB, ENAH, ENG, ENO3, ENOX2, ENPEP, ENPP2, ENPP5, ENPP6, ENPP7, ENTPD5, ENTPD6, ENTR1, EP300, EPCAM, EPHA1, EPHA4, EPHB4, EPHX2, EPO, EPPK1, ERBB3, ERMAP, ERP29, ERVV-1, ESAM, ESM1, ESR1, EVI5, EXOSC10, EXTL1, F10, F11, F12, F13B, F2, F2R, F7, F9, FABP1, FABP2, FABP3, FABP4, FABP6, FABP9, FADD, FAM20A, FAM3C, FAP, FAS, FASLG, FBLN2, FBP1, FCAMR, FCAR, FCGR2A, FCGR3B, FCN1, FCN2, FCRL1, FCRL2, FCRL3, FCRL6, FDX1, FDX2, FETUB, FGA, FGF12, FGF16, FGF19, FGF2, FGF20, FGF3, FGF5, FGF6, FGFBP2, FGFR4, FGL1, FHIP2A, FIS1, FKBP1B, FLT3LG, FN1, FOLH1, FOXJ3, FOXO1, FRMD4B, FSHB, FST, FSTL1, FSTL3, FUCA1, FUOM, FXYD5, GAD2, GADD45GIP1, GAL, GALNT3, GALNT5, GAMT, GAPDH, GAS6, GASK1A, GATD3, GBP2, GBP6, GC, GCHFR, GCLM, GDF15, GDF2, GET3, GGACT, GGCT, GGH, GH1, GHR, GHRL, GIMAP7, GIP, GIPR, GIT1, GLA, GLI2, GLO1, GLOD4, GLRX, GLRX5, GM2A, GMFG, GMPR, GMPR2, GNPDA1, GNPDA2, GOPC, GOT1, GP1BA, GP1BB, GP2, GP5, GPI, GPNMB, GPR37, GRAP2, GRHPR, GRK5, GRP, GSN, GSR, GSTA1, GSTM4, GUK1, GUSB, GYS1, GZMA, GZMB, GZMH, HADH, HBZ, HCLS1, HDAC8, HEBP1, HEG1, HEPH, HEXIM1, HGF, HGFAC, HIF1A, HIP1, HK2, HLA-DRA, HLA-E, HMCN2, HMGCL, HMGCS1, HMOX1, HNRNPK, HPCAL1, HPSE, HRC, HRG, HS1BP3, HS6ST2, HSBP1, HSD11B1, HSD17B3, HSDL2, HSPA1A, HSPB1, HSPG2, HYAL1, HYOU1, ICA1, ICAM1, ICAM2, ICAM3, ICAM4, ICAM5, IDO1, IDS, IFNG, IFNGR1, IFNLR1, IFNW1, IGDCC4, IGF2BP3, IGFBP1, IGFBP2, IGFBP3, IGFBP6, IGFBP7, IGFBPL1, IGFL4, IGHMBP2, IGSF21, IGSF8, IGSF9, IKBKG, IL10, IL10RA, IL10RB, IL11, IL12B, IL12RB1, IL12RB2, IL13, IL15, IL15RA, IL16, IL17A, IL17C, IL17D, IL17F, IL17RB, IL18, IL18BP, IL18R1, IL19, IL1A, IL1B, IL1R2, IL1RN, IL2, IL20, IL20RA, IL20RB, IL21R, IL22RA1, IL24, IL2RA, IL2RB, IL31, IL31RA, IL32, IL33, IL33R, IL36A, IL36G, IL36R, IL3RA, IL4, IL4R, IL5, IL5RA, IL6, IL6R, IL6ST, IL7, INHBB, INPP5D, INSR, IRAG2, IRAK1, IRAK4, ISM1, ISM2, ITGA11, ITGA2, ITGA6, ITGAL, ITGB1, ITGB1BP2, ITGB2, ITGB6, ITGBL1, ITIH1, ITIH3, ITIH4, ITM2A, ITPA, ITPR1, JAM3, JCHAIN, JUN, KDM3A, KHK, KIF1C, KIF22, KIT, KITLG, KLK3, KLK7, KLKB1, KLRB1, KLRD1, KLRF1, KRT17, KRT19, KRT6C, KYAT1, KYNU, L3HYPDH, LACTB2, LAIR1, LAMA1, LAMA4, LAMB1, LAMP1, LAMP3, LAP3, LAT, LATS1, LBP, LCAT, LCN2, LCP1, LDLR, LECT2, LEP, LEPR, LGALS1, LGALS3, LGALS3BP, LGALS4, LGALS9, LGMN, LHPP, LIFR, LILRA3, LILRA4, LILRA5, LILRA6, LILRB1, LILRB2, LILRB4, LILRB5, LIPF, LMOD1, LONP1, LPA, LPL, LPP, LRCH4, LRG1, LRIG3, LRP11, LRRC59, LRRN1, LSP1, LTA, LTBP2, LTBR, LTO1, LY6D, LY75, LY9, LYVE1, LZTFL1, M6PR, MAMDC2, MAN1A2, MAN2B2, MANF, MANSC4, MAP1LC3B2, MAP2K6, MAPK9, MARCO, MARS1, MATN2, MB, MBL2, MCAM, MCEMP1, MCFD2, MDH1, MECR, MED21, MEGF10, MEGF11, MEGF9, MELTF, MEP1B, MEPE, MERTK, MET, METAP1D, MFAP3, MFAP4, MFAP5, MGLL, MGMT, MILR1, MKI67, MLN, MMP1, MMP10, MMP15, MMP7, MMUT, MNDA, MOCS2, MPHOSPH8, MPIG6B, MRC1, MRPL24, MRPS16, MSMB, MST1, MSTN, MTDH, MTPN, MTR, MUC2, MVK, MXRA8, MYBPC1, MYBPC2, MYDGF, MYH4, MYH9, MYL1, MYL3, MYL4, MYO9B, MYOM2, MYOM3, MZB1, NAA10, NADK, NAGA, NAGK, NAGPA, NBN, NCAM1, NCF2, NCK2, NCLN, NCR1, NDUFA5, NEB, NECAP2, NECTIN1, NECTIN2, NEDD4L, NEDD9, NELL2, NEXN, NFASC, NFAT5, NFATC1, NFATC3, NFE2, NFKB1, NFX1, NFYA, NGFR, NHERF1, NHLRC3, NID1, NIT1, NIT2, NME1, NME3, NOP56, NOS2, NOTCH1, NOTCH2, NOTCH3, NPC2, NPDC1, NPHS1, NPHS2, NPL, NPPB, NPPC, NPR1, NPTX2, NPTXR, NRCAM, NRGN, NRP1, NRTN, NT5C, NT5C3A, NTF3, NTRK2, NUB1, NUDC, NUDT10, NUDT15, NUMB, NUP50, NXPE4, NXPH3, OLFM4, OLR1, OMD, OPLAH, ORM1, OSCAR, OSM, OSMR, OXCT1, PACS2, PADI2, PAG1, PAGR1, PALLD, PALM3, PAM, PAPPA, PARP1, PAXX, PCBD1, PCDH1, PCDH17, PCOLCE, PCSK9, PDAP1, PDCD6, PDE4D, PDE5A, PDGFA, PDGFB, PDGFRA, PDGFRB, PDIA3, PDIA4, PDLIM7, PDZD2, PDZK1, PEAR1, PECR, PENK, PEPD, PER3, PF4, PGA4, PGD, PGF, PGLYRP1, PGLYRP2, PGLYRP4, PGR, PHYKPL, PI16, PI3, PIK3AP1, PIKFYVE, PILRB, PINLYP, PKD1, PKD2, PKLR, PLA2G1B, PLA2G2A, PLA2G4A, PLAT, PLAUR, PLCB1, PLG, PLIN3, PLPBP, PLTP, PLXNA4, PLXNB2, PLXNB3, PM20D1, PMCH, PMM2, PNLIP, PNLIPRP2, PNMA1, PNPT1, POF1B, POLR2A, POMC, PON1, PON2, PON3, POSTN, PPBP, PPIB, PPIF, PPL, PPM1B, PPM1F, PPP1R2, PPP1R9B, PRAP1, PRCP, PRDX2, PRDX3, PRDX5, PREB, PRELP, PRG2, PRG3, PRKAB1, PRKAR1A, PRKCQ, PRKD2, PRKG1, PROC, PROCR, PROK1, PROS1, PRR4, PRR5, PRRT3, PRSS2, PRSS22, PRSS27, PRSS8, PRTN3, PSAP, PSIP1, PSMG3, PSMG4, PSPN, PSTPIP2, PTGDS, PTGES2, PTGR1, PTH1R, PTN, PTP4A3, PTPN6, PTPN9, PTPRB, PTPRC, PTPRF, PTPRM, PTPRS, PTPRZ1, PTRHD1, PTX3, PYDC1, PYY, PZP, QDPR, QPCT, QSOX1, RAB10, RAB11FIP3, RAB27B, RAB33A, RAB37, RAB39B, RAB6A, RABEP1, RABGAP1L, RALB, RANBP1, RAP1A, RARRES2, RBM19, RBPMS, RBPMS2, RCOR1, RECK, REG1A, REG1B, REG3A, REG4, RELB, REN, REPS1, RETN, REXO2, RGS8, RICTOR, RIDA, RILPL2, RIPK4, RLN2, RNASE1, RNASE10, RNASE3, RNASE4, RNASE6, RNASET2, RNF149, RNF168, RNF31, RNF5, ROBO1, ROBO4, ROR1, RPA2, RPL14, RPS10, RTKN2, RYR1, S100A11, S100A13, S100P, SAA4, SAMD9L, SART1, SAT1, SBSN, SCARF1, SCG3, SCGB1A1, SCGB2A2, SCGB3A1, SCGB3A2, SCGN, SCN4B, SCPEP1, SCRG1, SCRIB, SCRN1, SDC1, SDC4, SDK2, SEC31A, SEL1L, SELE, SELENOP, SELL, SELP, SELPLG, SEMA3F, SEMA3G, SEMA6C, SEMA7A, SERPINA1, SERPINA11, SERPINA12, SERPINA3, SERPINA4, SERPINA5, SERPINA6, SERPINA7, SERPINB5, SERPINB8, SERPINC1, SERPIND1, SERPINE1, SERPINE2, SERPINF1, SERPINF2, SERPING1, SERPINI1, SFRP4, SFTPD, SGSH, SH2D1A, SHBG, SHD, SHH, SHISA5, SHMT1, SIGLEC1, SIGLEC10, SIGLEC7, SIGLEC8, SIL1, SIRPA, SIRPB1, SIRT1, SIT1, SKAP2, SKIC2, SLAMF1, SLAMF7, SLC12A2, SLC39A5, SLC4A1, SLC51B, SLITRK1, SLITRK6, SLURP1, SMOC2, SMPD3, SMPDL3A, SNAP23, SNCA, SNED1, SNU13, SNX15, SNX5, SNX9, SOD1, SOD3, SORT1, SOST, SPARCL1, SPART, SPESP1, SPINK2, SPINK4, SPINK8, SPINT2, SPON1, SPON2, SPP1, SPRED2, SPRY2, SRPK2, SRPX, SSBP1, SSC4D, SSC5D, ST13, ST6GAL1, ST8SIA1, STAB2, STAT2, STK11, STK4, STX5, STX7, STX8, SULT2A1, SUMF1, SUSD1, SUSD5, SYAP1, SYTL4, TALDO1, TANK, TBC1D5, TBCA, TCL1B, TCN1, TCN2, TCOF1, TCTN3, TEF, TERF1, TF, TFF2, TFF3, TFPI, TFRC, TGFA, TGFB1, TGFBI, TGFBR1, TGFBR3, TGM2, TGOLN2, THBD, THBS4, THOP1, THPO, THRAP3, THSD1, TIA1, TIE1, TIMD4, TIMM10, TIMP1, TIMP2, TIMP3, TINAGL1, TIPE2, TLR1, TLR3, TLR4, TMED10, TMED4, TMEM132A, TNC, TNF, TNFAIP8, TNFRSF10C, TNFRSF11A, TNFRSF11B, TNFRSF13B, TNFRSF13C, TNFRSF14, TNFRSF17, TNFRSF4, TNFSF10, TNFSF11, TNFSF12, TNFSF13, TNFSF13B, TNFSF8, TNN, TNNI3, TOMM20, TOP2B, TOR1AIP1, TP53BP1, TP53I3, TP53INP1, TPD52L2, TPK1, TPM3, TPP1, TPR, TPSAB1, TPSG1, TPT1, TRAF2, TRAF3, TRAF3IP2, TREH, TREM2, TREML1, TRIM21, TRIM5, TRPV3, TSC1, TSHB, TSLP, TSNAX, TSPAN1, TSPAN15, TSPYL1, TTN, TTR, TWF2, TXN, TYMP, TYRO3, TYRP1, UBE2L6, UBE2Z, UBQLN3, UBXN1, UGDH, UHRF2, UMOD, UNC5D, UPB1, UROD, USP47, USP8, VAMP5, VAMP8, VASH1, VASN, VASP, VCAM1, VEGFA, VEGFB, VEGFD, VIM, VIPR1, VIT, VNN1, VSIG10L, VSIR, VSTM2L, VTI1A, VWF, WAS, WASF1, WASL, WFIKKN2, WNT9A, XG, XIAP, YOD1, YTHDF3, YWHAQ, YY1, ZBP1, ZBTB17, ZCCHC8, ZNF174, ZP3

Column: aging-17-8-206293-s002.xlsx-Supplementary_Table_1C-Unnamed_1
Genes (63): ACE2, AKR7L, AMD1, AMOT, APOM, C7, CD163, CD276, CD300A, CD3G, CD4, CD5L, CD72, CEACAM21, CLEC3B, CSF1, CXCL10, CXCL9, DECR1, DMD, DNER, EPCAM, FBP1, FRMD4B, GMPR, GP1BA, ICAM2, IL17C, IL4R, IL5RA, IL6R, ITGB6, LIPF, LONP1, LTA, LTBP2, LY6D, MAP1LC3B2, MARCO, MDH1, MELTF, NPHS1, OSCAR, PDGFRA, PIKFYVE, PRDX3, RCOR1, RNASE10, SERPINA3, SFTPD, SIGLEC7, SIGLEC8, SIRPA, SIRT1, SPRED2, TF, TFRC, TNFSF10, TNFSF13, TPR, TREM2, VASN, ZP3

Column: aging-17-8-206293-s003.xlsx-j_ReverseMR_IP-Unnamed_3
Genes (63): ACE2, AKR7L, AMOT, APOM, C7, CD163, CD276, CD300A, CD3G, CD4, CD5L, CD72, CEACAM21, CLEC3B, CSF1, CXCL10, CXCL9, DECR1, DMD, DNER, EPCAM, FABP1, FBP1, FRMD4B, GMPR, GP1BA, ICAM2, IL17C, IL4R, IL5RA, IL6R, ITGB6, LIPF, LONP1, LTA, LTBP2, LY6D, MARCO, MDH1, MELTF, NPHS1, OSCAR, PDGFRA, PIKFYVE, PRDX3, PTPRM, PTX3, RNASE10, SERPINA3, SFTPD, SIGLEC7, SIGLEC8, SIRPA, SIRT1, TF, TFRC, TNFSF10, TNFSF13, TNNI3, TPR, TREM2, VASN, ZP3

Column: aging-17-8-206293-s003.xlsx-r_SVs-Unnamed_16
Genes (9): AMOT, C7, CD3G, FBP1, GP1BA, SERPINA3, SFTPD, SIGLEC8, TREM2
